Paper: PMC13661259
Gene lists read by software from the paper's tables and supplementary files (Rummagene). Names were converted to human gene symbols, whatever the organism studied; row order is not kept.

Column: 43587_2026_1232_MOESM4_ESM.xlsx-Supplementary_Data_2-Unnamed_4
Genes (34): APOE, CABCOCO1, CASP8, CASZ1, CBLN4, CCND2, CDH13, CELF1, COX7B2, DCC, FGF18, FGF5, FTO, HLA-DQB1, INTS4, IRF4, KCNQ3, LPA, LTBP3, MEIS1, NOS3, PADI6, PAX8, RALY, RBPJ, RGS5, SH2B3, SLC39A8, STN1, TFAP2B, TMEM18, TPPP, TYR, ULK4
